Paper: PMC7312768
Gene lists read by software from the paper's tables and supplementary files (Rummagene). Names were converted to human gene symbols, whatever the organism studied; row order is not kept.

Column: ijms-21-04126-s001.xlsx-proteins_used_for_anaysis-Gene_Name
Caption: Click here for additional data file
Genes (26): SLC35A2 SQSTM1 SAMD4B ATG7 PBX1 SFN CALCOCO2 GABARAPL2 CTF1 TSPOAP1 NIPSNAP1 FTL FAM168B HLA-G CALCOCO1 SIRAL1 TVP23B BPGM TXLNG OTULIN MXRA8 YIPF4 MPI SIRT5 GON7 ATG5
